Paper: PMC7649074
Gene lists read by software from the paper's tables and supplementary files (Rummagene). Names were converted to human gene symbols, whatever the organism studied; row order is not kept.

Column: ajas-19-0707.nxml--Target_genes
Caption: [8,64]. Based on the documents, partial miRNAs and their signal pathways are summarized in **Table 2**  miRNAs and their signal pathwaysSMAD7TGBR1SMAD4ATMMAP3K1BMPR1BSMAD5USP9XHAS2NPY2RIGF1RCP2
Genes (22): ATM, BDNF, BMPR1B, CYP19A1, DAPK1, FOXO1, FSHR, HAS2, IGF1R, INHBB, IRAK1, IRS1, KLF4, MAP3K1, PDCD4, PGR, SIRT1, SMAD4, SMAD5, SMAD7, STAT3, XIAP

Column: ajas-19-0707.nxml--Target
Caption: [8,64]. Based on the documents, partial miRNAs and their signal pathways are summarized in **Table 2**  miRNAs and their signal pathwaysSMAD7TGBR1SMAD4ATMMAP3K1BMPR1BSMAD5USP9XHAS2NPY2RIGF1RCP2
Genes (10): ATM, BMPR1B, HAS2, IGF1R, MAP3K1, NPY2R, SMAD4, SMAD5, SMAD7, USP9X
